Paper: PMC2440797
Source: Rummagene, which extracts columns of genes from supplementary tables. Genes are given as human symbols even where the study used another organism, and not in the table's order.

Column: pone.0002583.s001.xls-Supplementary_Table_1-Genes_expression_data_concerning_HCT116_cells_upon_inhibition_of_UPF1_expression_by_siRNA
Caption: HCT116 (MSI) CRC cell line, with a fold change ≥1.5 compared to untreated cells (**Table S1**)  Genes expression data concerning HCT116 cells upon inhibition of UPF1 expression by siRNA. Only genes for which a significant de-regulation was observed (1.5 fold-change up or down with a p-value ≤0.005) in these conditions are listed.(0.25 MB XLS)  Click here for additional data file
Genes (1305): AADAC, AAGAB, AAMP, ABCD4, ABCF3, ABHD4, ABL2, ABRAXAS1, ABTB1, ACAD8, ACADM, ACAT2, ACO2, ACOX3, ACTR6, ADAM10, ADAM17, ADAM9, ADGRA3, ADGRG6, ADM, AEN, AFMID, AGK, AGO3, AGPAT4, AHI1, AHNAK2, AJUBA, AKAP7, AKAP8L, AKT2, ALCAM, ALDH9A1, ALG12, ALG6, ALKBH1, ALKBH8, ALS2, AMD1, AMOTL2, ANGEL2, ANKFY1, ANKMY2, ANKRA2, ANKRD10, ANKRD22, ANKRD27, ANKRD29, ANKRD54, ANKS3, ANO10, AOC2, AP1AR, AP1M1, AP3M1, AP3M2, AP3S2, APBB2, APOLD1, APPBP2, ARB2A, ARFGAP2, ARFRP1, ARGLU1, ARHGAP42, ARHGEF19, ARID2, ARIH1, ARIH2, ARK2C, ARL13B, ARL8B, ARMC8, ARRDC3, ARV1, ASB1, ASH2L, ASL, ASNS, ASPSCR1, ATE1, ATF1, ATF3, ATG10, ATG12, ATG13, ATG2B, ATG3, ATG4D, ATG7, ATG9A, ATL3, ATM, ATP6V0A1, ATP6V0D1, ATP9B, ATPSCKMT, AZI2, AZIN1, B4GALT4, BAG1, BAK1, BAMBI, BBOF1, BBS1, BBS4, BBS5, BCAT2, BCL2L2, BCLAF3, BCO2, BEND6, BET1L, BFAR, BIN3, BIRC3, BIRC5, BIRC6, BKGD, BLOC1S6, BLTP1, BLVRB, BMERB1, BORCS7, BRD10, BRD9, BRF2, BRPF1, BSDC1, BSG, BTAF1, BTBD9, BTD, BTN2A1, BTN2A2, C10orf88, C19orf25, C19orf33, C3orf62, C5orf15, C6orf62, C9orf85, CA2, CA5B, CAAP1, CAB39, CAB39L, CALU, CAMK2G, CAPN7, CAPZA2, CARS1, CASP4, CASP6, CASP9, CAV1, CCDC134, CCDC137, CCDC146, CCDC47, CCDC88A, CCDC91, CCM2, CCN1, CCNB1IP1, CCND1, CCNG1, CCNL1, CCNT1, CCNT2, CD151, CD83, CD99L2, CDA, CDC14B, CDC23, CDC40, CDCA4, CDCP2, CDIPT, CDK10, CDK13, CDK20, CDKN2A, CDKN2AIP, CEP164, CEP20, CEP44, CEPT1, CERS5, CFAP68, CFLAR, CHKA, CHM, CHMP4C, CHMP6, CHST5, CHURC1-FNTB, CIAO3, CIDEB, CILK1, CILP2, CIRBP, CITED2, CLASP2, CLCN3, CLCN7, CLDN15, CLDN7, CLN5, CLN8, CNDP2, COG5, COG6, COG7, COL12A1, COP1, COPS2, COPS7B, COQ10B, COQ5, CPD, CPNE3, CPOX, CPSF4, CPT1C, CRABP2, CRBN, CREBZF, CRELD1, CRK, CRLF1, CRLF3, CSNK1G3, CSRP1, CST3, CSTPP1, CTPS1, CTSA, CTSD, CUL5, CUZD1, CWC22, CWF19L1, CYB561A3, DAGLB, DAP3, DBT, DCAF4, DCAF6, DCAKD, DCLK1, DCTN5, DCUN1D2, DDIT3, DDX1, DDX17, DDX31, DDX42, DDX49, DDX5, DDX50, DDX56, DDX60L, DEDD, DEDD2, DENND4A, DENND5A, DENND6A, DHRS2, DHRS3, DHX35, DIABLO, DLD, DLST, DMAC1, DMAC2, DMTF1, DMXL1, DMXL2, DNAJB2, DNAJB4, DNAJB5, DNAJB9, DNAJC13, DNAJC16, DNAJC25, DNASE2, DOC2A, DOHH, DOLPP1, DPH1, DPH2, DPH3, DPH7, DPP8, DPP9, DPY19L1, DPY19L4, DRAM2, DRG2, DST, DUSP3, ECHDC1, EDEM2, EDEM3, EEF1A1, EFHC1, EFHD2, EIF4A2, EIF5, EIPR1, ELAPOR2, ELK3, ELMOD3, ELP3, ELP6, EMC1, EMC6, ENTPD5, ENTPD6, EOGT, EOMES, EPHA4, ERBIN, ERCC8, ERI1, ERI3, ERMARD, ESCO1, ETFB, ETFDH, EXD2, EZH1, EZH2, FABP6, FAF2, FAM13A, FAM13B, FAM149B1, FAM151B, FAM20B, FAM219B, FAM76B, FANCB, FANCC, FANCL, FBXL12, FBXL2, FBXL20, FBXL5, FBXO10, FBXO21, FBXO28, FBXO31, FBXO41, FBXO44, FBXO6, FBXO9, FBXW11, FBXW2, FBXW8, FDXR, FEM1A, FEM1C, FGF2, FHIP2A, FHIP2B, FKBP14, FKTN, FMC1, FN3KRP, FOXK1, FOXRED1, FRMD8, FSD1L, FYRD1, FYTTD1, FZD6, G3BP2, GABARAPL1, GADD45A, GADD45B, GAL, GALNS, GALNT2, GAMT, GANAB, GATAD1, GATD3, GBA2, GCC1, GDA, GDAP2, GDF15, GFM1, GFPT2, GGA2, GHITM, GID4, GINS3, GIPC1, GK5, GLI2, GLS, GLYR1, GMFB, GNAI2, GNB1, GNPDA2, GNPNAT1, GOLGA7, GOLGA8A, GOLGB1, GOLT1B, GORAB, GOSR1, GOT2, GPAM, GPAT3, GPATCH8, GPBP1, GPBP1L1, GPCPD1, GPR107, GPR108, GPR158, GPRC5A, GPT2, GRWD1, GSDMB, GTF2H1, GTF2H3, GULP1, GXYLT1, HACD1, HACD3, HACE1, HACL1, HADHB, HARS2, HBS1L, HDAC1, HDAC11, HDAC3, HDAC8, HELZ, HERC4, HINFP, HINT3, HIPK1, HIPK3, HIRA, HMGCL, HNRNPC, HNRNPH1, HNRNPM, HOXA9, HOXB9, HSD17B11, HSD17B4, HSDL2, HSF2, HTATSF1, HTR7, HTT, HUS1, IBTK, ICE2, IDH3A, IFNGR1, IFRD1, IFT56, IFT80, IFT88, IGF2BP2, IGFBP6, IKBKB, IKZF5, IL1RAPL1, IL6ST, ING4, INPP4B, INTS9, INTU, IPPK, IQCB1, IQCK, IRS2, ITFG2, ITGA3, ITGAE, ITPRIP, IVD, JAG1, JMJD1C, JUN, KANSL2, KANSL3, KCTD13, KCTD5, KDM6A, KIAA1586, KIF15, KIF1C, KIF2C, KIFAP3, KLHL18, KLHL21, KLHL24, KLHL28, KLK1, KLK10, KLK6, KLK7, KLK8, KMT2C, KMT2E, KPNA1, KPNA4, KPNA6, KPNB1, KPTN, KRCC1, KRT15, KRT23, KTN1, KYAT1, KYAT3, L3MBTL3, LAMB3, LAMTOR1, LARP4B, LARP7, LCLAT1, LDAF1, LDAH, LEMD2, LETMD1, LIAS, LIF, LIMK1, LIN7C, LINS1, LIPH, LMAN2L, LMBR1L, LMBRD1, LMCD1, LPIN1, LPXN, LRPPRC, LRRC27, LRRC28, LRRC47, LSG1, LTA4H, LTO1, LVRN, MAEA, MAN1A2, MANBAL, MAOB, MAP3K14, MAP3K4, MAP3K7, MAPK6, MARCHF6, MAT2B, MAU2, MB21D2, MBD4, MBD6, MBNL1, MBOAT2, MBTD1, MCAM, MCCC1, MEAK7, MED13, MED20, MED23, MED30, MET, METTL14, METTL16, METTL17, METTL4, MFAP1, MFAP3, MFN1, MFN2, MFSD11, MGARP, MGAT4B, MGAT5, MGME1, MGST1, MGST2, MICU1, MID1IP1, MIEF1, MIGA2, MINDY2, MINDY3, MIOS, MISP, MKLN1, MKRN2, MLF1, MOB2, MOK, MORN1, MORN4, MPHOSPH9, MPPE1, MRE11, MRM2, MRM3, MRPL49, MRPS10, MRPS27, MRPS31, MRS2, MSANTD4, MSH3, MSLN, MTBP, MTCH1, MTERF4, MTG2, MTHFR, MTHFSD, MTMR14, MTMR9, MTO1, MTPAP, MTRFR, MTRR, MTX3, MVD, MYLIP, MYO1C, MYOF, MYSM1, NAA15, NAA25, NAA35, NAA40, NAGPA, NAPA, NAPB, NARS2, NAT9, NBPF3, NCKAP1, NCOR1, NDRG1, NDUFAF3, NDUFAF5, NDUFAF7, NECAP2, NEK7, NEK9, NELFCD, NEMP1, NETO2, NF1, NF2, NFAT5, NFATC2IP, NFE2L1, NFKB1, NFYA, NGRN, NIP7, NIPA1, NIPA2, NIPAL3, NISCH, NKIRAS2, NLE1, NME6, NMU, NOP58, NPC1, NPLOC4, NPR2, NR1D2, NR1H2, NR3C1, NR4A2, NRDE2, NSMCE4A, NSUN4, NSUN5, NT5C, NT5C2, NUAK2, NUB1, NUP107, NUP153, NUP42, NUP43, NUP54, NUTF2, NVL, OPA1, ORC2, ORC6, OS9, OSBPL3, OSBPL5, OSGEPL1, OSGIN2, OTULIN, OVGP1, OXSR1, P2RX4, P3H1, P4HTM, PABPC4, PAFAH1B1, PAFAH2, PALS1, PANK2, PARN, PARP6, PARPBP, PC, PCCB, PCDH1, PCID2, PCNX1, PCNX2, PCNX4, PCOLCE2, PDLIM1, PDLIM3, PDPR, PDRG1, PEF1, PEPD, PER3, PEX19, PGAP1, PGAP3, PGS1, PHF14, PHF6, PHGDH, PHKG2, PHTF2, PIGA, PIGB, PIGU, PILRB, PITHD1, PLAU, PLEKHJ1, PLIN3, PLK2, PLPBP, PLPP3, PLRG1, PLSCR4, PMAIP1, PMM2, PNPLA8, POC5, POFUT2, POGLUT1, POLE3, POP4, PPAT, PPHLN1, PPIA, PPM1B, PPP1CC, PPP1R21, PPP2R2D, PPP2R3C, PPT1, PPWD1, PRCP, PREPL, PRIM2, PRKAB1, PRKAB2, PRKACB, PRKAG1, PRKCH, PRKG2, PRKRIP1, PRMT2, PRMT9, PRPF31, PRPF39, PRPSAP2, PSAP, PSD3, PSEN1, PSMC3IP, PSMD5, PSTK, PTBP2, PTBP3, PTCD2, PTPRJ, PTTG1IP, PUM2, PUS10, QRSL1, QSOX2, QTMAN, R3HCC1, R3HCC1L, RAB18, RAB1B, RAB23, RAB28, RAB2B, RAB30, RAB3GAP1, RAB40C, RAB43, RAB8A, RABGGTB, RABL3, RAC3, RAE1, RALGPS1, RANBP2, RAP1A, RAP2A, RARS1, RARS2, RASA1, RASSF1, RASSF2, RASSF3, RB1CC1, RBCK1, RBL2, RBM23, RBM3, RBM39, RBM48, RBP1, RBP7, RBSN, RCBTB1, RCC1, RCC2, RCE1, RDH13, RESF1, RETREG3, REV3L, RFC3, RGS2, RHBDD1, RHBDD2, RHBDD3, RIDA, RIF1, RILP, RINT1, RIOK3, RMDN1, RMND5A, RMP64, RNF10, RNF114, RNF121, RNF14, RNF185, RNGTT, RO60, ROCK1, RPA2, RPGR, RPL28, RPL32, RPL4, RPP25L, RPS6KA4, RRAD, RRAGB, RRAGC, RSAD1, RSBN1, RSKR, RSPH3, RSRC2, RSRP1, RUFY1, RUNDC1, RYK, S100A14, SAE1, SARAF, SARS1, SART3, SBF2, SC5D, SCAI, SCMH1, SCOC, SDAD1, SDC4, SDCBP2, SEC22A, SEC61A2, SEMA3A, SEMA3C, SEMA4B, SEMA6A, SENP1, SENP6, SEPTIN2, SERINC1, SERPINB9, SERPINE1, SESN1, SESN2, SETD7, SETD9, SF3B1, SGPL1, SGTA, SH3KBP1, SH3YL1, SHPRH, SIPA1L3, SIRT6, SLC11A2, SLC16A14, SLC18B1, SLC23A2, SLC25A12, SLC25A17, SLC25A20, SLC25A26, SLC25A38, SLC27A5, SLC29A2, SLC30A6, SLC30A9, SLC33A1, SLC35A3, SLC35A5, SLC35B3, SLC35D1, SLC35F2, SLC35F5, SLC35H1, SLC37A4, SLC38A12, SLC38A2, SLC38A6, SLC38A7, SLC39A1, SLC39A14, SLC39A7, SLC39A8, SLC39A9, SLC3A2, SLC41A3, SLC4A7, SLC71A1, SLC75A1, SLC7A11, SLC7A6OS, SLC7A8, SLC9A2, SLC9A7, SLC9B2, SLF1, SLFN5, SLIT1, SLMAP, SLU7, SMAD3, SMAP1, SMCHD1, SMG1, SMG5, SMIM15, SMYD5, SNAP23, SNX1, SNX10, SNX11, SNX13, SNX29, SNX6, SOS2, SP3, SPG7, SPNS1, SPOP, SPOPL, SPOUT1, SPRY2, SPRYD3, SPSB3, SPTLC1, SQSTM1, SRPX2, SRSF6, SSX2IP, ST14, ST3GAL3, STAG1, STARD3NL, STARD4, STC2, STK38, STK40, STX12, STX16, STX1A, STX5, SULT4A1, SUMF1, SUN1, SUPV3L1, SUSD2, SYBU, SYNJ1, TACC1, TAF10, TAF1B, TAF1D, TAFAZZIN, TANGO2, TAPT1, TASOR, TASP1, TAX1BP1, TBC1D13, TBC1D15, TBC1D23, TBC1D2B, TBC1D5, TBL2, TBX19, TCAIM, TCFL5, TDP2, TEAD2, TEF, TERF2IP, TEX10, TEX9, TFCP2, TFE3, TFPI, TFRC, TGFB1, TGFBR2, TGOLN2, THOC1, THOC2, THOC5, THSD1, THUMPD2, TIA1, TIMM44, TIPARP, TK2, TKFC, TLK1, TM2D2, TM9SF3, TM9SF4, TMA16, TMBIM1, TMC7, TMED4, TMED7, TMEM101, TMEM135, TMEM144, TMEM161A, TMEM161B, TMEM167A, TMEM168, TMEM18, TMEM182, TMEM184C, TMEM209, TMEM219, TMEM222, TMEM245, TMEM254, TMEM260, TMEM267, TMEM39A, TMEM43, TMEM67, TMEM70, TMEM86B, TMEM87A, TMEM91, TNFRSF12A, TNFRSF1A, TNPO3, TNS4, TOE1, TOLLIP, TOM1, TOR1B, TP53, TP53I3, TPK1, TPP1, TRA2B, TRAF3, TRAIP, TRAK1, TRAPPC1, TRAPPC10, TRAPPC2L, TRIM35, TRIM37, TRIM5, TRIOBP, TRIP4, TRIT1, TRMT11, TRMT13, TRMT61A, TRMU, TRPM7, TSC22D3, TSNAX, TSPAN1, TSR2, TSTD2, TTC14, TTC17, TTC19, TTC23, TTC3, TTC33, TTC38, TTC7B, TTL, TTLL1, TUBA1A, TUBA4A, TUBB2A, TUBB4A, TUBE1, TUBGCP3, TUFT1, TUT4, TWNK, TXLNA, TXNL4B, TXNRD1, TXNRD2, TYW5, U2AF1L4, UBA3, UBAC2, UBE2G2, UBE2L3, UBE2W, UBE3A, UBE3B, UBR3, UBR4, UBXN2A, UBXN6, UCK1, UEVLD, UFM1, UGCG, UHMK1, UIMC1, ULK4, UNC119B, UNC45A, UPF1, UPF2, UPF3B, UQCC5, UQCRC2, URM1, USF1, USP1, USP25, USP34, USP39, USP4, USP47, USP53, USP8, USPL1, UTP14A, VAPB, VAV1, VCAN, VCP, VCPKMT, VEZT, VMA22, VMP1, VPS13A, VPS13B, VPS26C, VPS33B, VPS39, VPS41, VPS45, VPS50, VPS54, VRK3, VSNL1, VWDE, WARS2, WASHC4, WDFY1, WDR11, WDR19, WDR35, WDR37, WDR45B, WDR48, WDR55, WDR73, WWC2, WWP1, WWP2, XPO1, XPO4, XRCC4, XYLB, XYLT2, YAP1, YDJC, YEATS4, YIPF1, YIPF5, YME1L1, YPEL5, ZBED4, ZBTB11, ZBTB35, ZC3H11A, ZC3H7A, ZC3H8, ZC3HC1, ZCCHC10, ZCCHC4, ZDHHC17, ZDHHC20, ZDHHC7, ZEB1, ZFAND1, ZFAND2A, ZFAND4, ZFYVE26, ZFYVE27, ZKSCAN5, ZMYM5, ZNF12, ZNF16, ZNF263, ZNF317, ZNF337, ZNF346, ZNF358, ZNF385A, ZNF408, ZNF410, ZNF45, ZNF451, ZNF473, ZNF503, ZNF510, ZNF558, ZNF577, ZNF589, ZNF621, ZNF627, ZNF649, ZNF7, ZNF740, ZNF75A, ZNF75D, ZNF804A, ZNF83, ZNF875, ZNHIT6, ZRANB1, ZSCAN20, ZSCAN25, ZSCAN30, ZSCAN32, ZWILCH

Column: pone.0002583.s002.xls-Supplementary_Table_2-List_of_the_target_genes_containing_coding_microsatellite_sequences_and_up_regulated_following_UPF1_silencing_in_HCT116
Caption: a mononucleotide repeat sequence of at least 7 base pairs in the coding region (**Table S2**)  List of the target genes containing coding microsatellite sequences and up-regulated following UPF1 silencing in HCT116. In each case, the number of the exon containing the longer coding repeat tract is indicated.(0.09 MB XLS)  Click here for additional data file
Genes (325): ABL2, ACOX3, ACTR6, ADAM10, ADM, AGK, AGPAT4, AHI1, AKAP7, ALCAM, ALG12, ALG6, ANGEL2, AP1M1, ARFGAP2, ARHGAP42, ARID2, ARL13B, ARV1, ATE1, ATG2B, ATM, BBOF1, BFAR, BIRC6, BKGD, BLTP1, BRPF1, BTAF1, BTN2A1, BTN2A2, C10orf88, CAAP1, CAB39L, CAPZA2, CCDC137, CCDC146, CCDC47, CCDC88A, CDC23, CDC40, CDCP2, CDK13, CDK20, CEP164, CEP20, CEP44, CEPT1, CHURC1-FNTB, CIAO3, CLASP2, CLCN3, COG6, COL12A1, COP1, COPS2, CPNE3, CSNK1G3, CTSA, CTSD, CUL5, DDX17, DDX42, DDX50, DDX60L, DEDD2, DENND4A, DENND5A, DENND6A, DLD, DMTF1, DMXL1, DMXL2, DNAJB2, DPY19L4, DST, ECHDC1, EFHC1, ELP3, EPHA4, ERI1, ESCO1, EXD2, FAM13B, FAM76B, FANCB, FBXO21, FEM1C, FKTN, G3BP2, GLS, GLYR1, GNAI2, GNPDA2, GNPNAT1, GOLGB1, GOLT1B, GPBP1, GPBP1L1, GPCPD1, GPR158, GXYLT1, HBS1L, HDAC11, HELZ, HIPK3, HNRNPH1, HTR7, IBTK, ICE2, IFRD1, IFT88, IKBKB, IL6ST, INPP4B, INTU, JMJD1C, KIAA1586, KIF15, KIFAP3, KMT2C, KMT2E, KRCC1, KTN1, KYAT1, L3MBTL3, LARP4B, LARP7, LCLAT1, LIAS, LRPPRC, LVRN, MAN1A2, MAP3K4, MB21D2, MBD4, MBD6, MBOAT2, MEAK7, MED13, MED23, METTL16, MFN1, MFN2, MGAT5, MINDY2, MINDY3, MOK, MRE11, MSH3, MTHFSD, MTMR9, MTRFR, MYOF, MYSM1, NAA15, NAA25, NAA35, NCOR1, NELFCD, NEMP1, NF1, NOP58, NR3C1, NR4A2, NRDE2, NT5C2, NUB1, NUP153, NUP42, ORC2, ORC6, OSBPL3, OVGP1, P3H1, P4HTM, PABPC4, PAFAH1B1, PANK2, PARN, PARPBP, PCNX1, PHF14, PHTF2, PIGB, PLAU, PLK2, PPAT, PPM1B, PPP1CC, PPP1R21, PPP2R3C, PPT1, PPWD1, PRKACB, PRKAG1, PRMT2, PSD3, PSEN1, PTTG1IP, RAB40C, RAE1, RALGPS1, RANBP2, RARS2, RASA1, RB1CC1, RBL2, RBM39, RBM48, REV3L, RFC3, RGS2, RIF1, RIOK3, RMP64, RNF10, ROCK1, RPGR, RPL32, RSRC2, RSRP1, RUFY1, SDAD1, SENP1, SENP6, SETD7, SF3B1, SHPRH, SIPA1L3, SLC23A2, SLC33A1, SLC35A5, SLC35F5, SLC39A8, SLC3A2, SLC71A1, SLC9B2, SLF1, SMAP1, SMCHD1, SMG1, SNX10, SNX29, SOS2, SPG7, SPOUT1, STK38, STX16, SYNJ1, TAF1B, TAF1D, TAPT1, TASOR, TBC1D23, TEX9, TFE3, TFPI, TGFBR2, THOC1, THOC2, THUMPD2, TIMM44, TM9SF3, TM9SF4, TMA16, TMEM161B, TMEM182, TMEM260, TMEM39A, TMEM91, TNFRSF12A, TNPO3, TRAF3, TRAPPC10, TRIM5, TRMT13, TRPM7, TSR2, TTC14, TTC17, TTC3, TTC33, TUT4, U2AF1L4, UBR4, UGCG, ULK4, UPF2, UPF3B, USP1, USP34, USP47, USP8, USPL1, UTP14A, VCAN, VCP, VEZT, VPS13A, VPS13B, VPS41, VPS50, VPS54, WASHC4, WDR19, WDR55, WWC2, XPO1, XYLT2, ZBTB35, ZC3H11A, ZC3H7A, ZC3H8, ZCCHC10, ZCCHC4, ZEB1, ZFAND4, ZKSCAN5, ZMYM5, ZNF12, ZNF589, ZNF7, ZNF75A, ZWILCH
